Paper: PMC12349880
Gene lists read by software from the paper's tables and supplementary files (Rummagene). Names were converted to human gene symbols, whatever the organism studied; row order is not kept.

Column: ppat.1013410.s017.docx-0-Protein; ppat.1013410.s018.docx-0-Protein
Genes (7): E2F6 E2F2 E2F3 E2F5 E2F4 E2F7 E2F8

Column: ppat.1013410.s019.xlsx-E2F1_WT_vs_E2F1_WT_TPA-NaBu-Gene_Symbol; ppat.1013410.s019.xlsx-E2F1_WT_vs_E2F1_KD-Gene_Symbol; ppat.1013410.s019.xlsx-E2F1_WT_vs_E2F1_KD_TPA-NaBu-Gene_Symbol; ppat.1013410.s019.xlsx-Top_100_Down_ALL-Gene_Symbol; ppat.1013410.s020.xlsx-E2F1_WT_vs_E2F1_WT_TPA-NaBu-Gene_Symbol; and 3 more
Genes (97): ZNF395 RIPOR2 TIFA TOP2A CYTIP UBE2E1 NUGGC CD79B BLK RCSD1 SLC2A5 FASN CCNA2 LAPTM5 VPREB3 NEIL1 GCSAM LCP1 LPXN PTPRC HDGF CD22 CCDC69 FCRLA MYC BHLHE40 BCAT1 PTPN7 BPTF PBK MYBL2 BTK RPSA2 ST6GAL1 CDCA7 CENPF CD79A BCL7A MPEG1 HSPA6 SPI1 RFTN1 MZB1 POU2AF1 CD37 RHOH CD48 HSPH1 SYK CD86 CDT1 AICDA CCDC85A DTX1 IFI16 PAX5 MKI67 HJURP SMC4 ITGAL BUB1B E2F1 WIPF1 CCNB1 PTPRCAP CDK1 KIF2C LSP1 ELF1 HMGB2 CD72 JCHAIN MYO1G SCD TCL1A ARHGDIB PLEK DCK CDCA8 DOK3 SASH3 SLC38A1 RASGRP3 IRAG2 TACC3 PLK1 CDKN2C BIRC5 MGAT3 MS4A1 MTFP1 TPX2 PLEKHF2 CDCA5 ANKLE1 FGR SIT1
